Paper: PMC10951908
Gene lists read by software from the paper's tables and supplementary files (Rummagene). Names were converted to human gene symbols, whatever the organism studied; row order is not kept.

Column: main.nxml-Table_2-Unnamed_0; main.nxml-Table_4-Factors
Genes (11): FLT3, RUNX1, U2AF1, NRAS, BCR, ASXL1, PTPN11, TET2, GATA2, CEBPA, TEAD1
